Paper: PMC12208880
Gene lists read by software from the paper's tables and supplementary files (Rummagene). Names were converted to human gene symbols, whatever the organism studied; row order is not kept.

Column: 41375_2025_2615_MOESM1_ESM.pdf-20-ATM
Genes (8): BIRC3, EGR2, NFKBIE, NOTCH1, POT1, SF3B1, TP53, XPO1

Column: 41375_2025_2615_MOESM1_ESM.pdf-20-ATM_1
Genes (8): BIRC3, EGR2, MYD88, NFKBIE, NOTCH1, POT1, TP53, XPO1
